Gene lists read by software from the paper's tables and supplementary files (Rummagene). Names were converted to human gene symbols, whatever the organism studied; row order is not kept.

Genes (31): SLC1A5, GAPDH, ACACA, TFRC, BAX, EEF2, RB1, RAF1, MSH2, RPS6KB1, CHEK2, CCNE1, TSC1, MSH6, CDKN1A, PCNA, NF2, CHEK1, ERBB3, EGFR, FOXM1, SRC, AKT1S1, MYH9, TGM1, EIF4EBP1, SQSTM1, CCNB1, CDK1, RPS6KA1, EIF4E
Column: or-40-01-0123.nxml--Unnamed_1
Caption: and 4. Analogous data for RRM2 mRNA expression are shown in Tables VII and **IX**  Expression of proteins which are positively correlated with RRM2GeneEIF4EBP1ACACABAXRAF1CDK1CHEK1CHEK2CCNB1CCNE1EEF2EGFREIF4EFOXM1GAPDHERBB3MSH2MSH6MYH9NF2CDKN1ASQSTM1RPS6KA1PCNAAKT1S1RB1RPS6KB1SLC1A5SRCTFRCTGM1TSC1

Paper: PMC6059736
